Paper: PMC3638713 (part 28 of 31)
Gene lists read by software from the paper's tables and supplementary files (Rummagene). Names were converted to human gene symbols, whatever the organism studied; row order is not kept.

Column: OTT-6-447-S4.xml.xls-t-test_p-value_threshold_0_05-Unnamed_122
Caption: Health. The fold changes of genes that were upregulated in cancer are also reported (**Supplementary Table 4**)  The fold change of genes that were upregulated in cancer
Genes (2401): WASF3, GEMIN4, SMARCA5, RAB1A, TRDMT1, BRF2, TMX1, ASRGL1, SEPHS1, ZKSCAN5, PIGK, GCC1, KIAA0040, TMEM230, YKT6, AQR, YAF2, TLE3, FLOT1, SGCB, PAMR1, MTSS1, ACOT13, C12orf43, PRPF6, JUNB, HERC1, PZP, CDK11A, ATMIN, MAN1B1, PGM1, SLC39A14, YIPF6, H2BC5, RBM48, TMEM144, UQCRB, C19orf53, KPNA1, EDDM3A, BSCL2, ATG13, CUL3, SAR1A, MYNN, PCIF1, CX3CR1, TOR1A, GLRX2, HSPA4, TTC3, PAPSS2, RIOX2, HS2ST1, GUCY1B1, ASMTL, SNX16, NKRF, TAF9B, DET1, TRPS1, PLCB4, TRMT11, PTGER2, PARN, DCLK1, PPP2R2D, RALA, GET3, TSC2, HGSNAT, GNB5, PPP4R3B, PRPS1, ADIPOR2, PBX3, ACTR2, RANBP9, PENK, STX6, SNRPN, COL3A1, USO1, VCAN, GALNT14, DNM3, NUP98, TASP1, PLCH1, ZNF391, RPL10L, GLE1, ZBTB18, ENTPD7, PCYOX1, ARB2A, TTI2, GTF2F1, ARMCX2, ZNF334, NELFE, DUSP1, EHBP1, ZSCAN12, NEO1, SYNE3, SASH1, CHMP1B, TOPORS, PFDN1, TEFM, TMPRSS11E, SMC2, STK17B, RRAS, PALM2AKAP2, CHAD, PPIC, POLR3C, RFC3, COQ9, MCUR1, MCTP2, TRAM1, TBCE, SPRY2, PCCB, RAB3GAP1, DEGS1, DDX18, GRB10, API5, PQBP1, SEC22B, GCFC2, SIK3, CXCL3, MEGF9, GTF2H1, POM121, MED7, EMSY, XIAP, PTPN11, MCFD2, GABRA5, NUDT4, ARHGEF38, TM2D1, DHPS, PYROXD1, ZNF254, EYA1, FARP1, CRADD, CAPN7, PEX13, RALGAPA1, PSD3, ARFIP2, NRBF2, EXOC2, CLDN1, PCDHGC4, NAGA, ZC3H14, SCAPER, NOL11, MDM2, ORC4, HPR, LRP8, SVIL, ATP6V1B1, ZNF224, CD55, KLHDC3, LTN1, RNF38, TAOK3, MTPAP, SLC52A2, PCDHGB2, PRMT8, ZC2HC1C, MTREX, RRAGD, CHST12, BNIP3, CRLF1, IQSEC1, MCM9, RBBP8, GAD1, SHANK2, SQLE, UBA5, CEBPD, MRPL39, IQCJ-SCHIP1, CEP57, NFYB, NAPG, SLC1A1, GSTM4, ZNF654, POLR3B, MLEC, TMEM187, CLCN4, ZNF443, MYO6, ZCWPW1, GK3, SYNJ2, HDGFL3, CASP8AP2, PIP5K1B, PJA2, PTGS2, RAB27A, PYY, ZNHIT6, PDLIM7, TRIM23, PCBP2, RABEP1, PEX12, INTS9, VSNL1, NME4, RPP14, ERF, NCOR1, METTL18, APOC2, CKLF, RPP38, KIF5B, ABCB7, GPX3, PSMD12, AP1AR, RBM12, LOC728392, ASNS, ARF5, DPAGT1, EPM2A, KRR1, RFC1, GRSF1, RAP2C, MFSD6, TMEM39A, EIF2B2, SCARB2, PCDHGA7, KLF10, RBM7, PPP1R7, TCFL5, PRMT2IP, TLK2, S100A8, BHLHE40, ELP5, CCSER2, TRAPPC2, CAD, ZNHIT1, ACTR1A, TIMM10B, FHIT, USP46, RANGRF, TLR1, PDE10A, MAPK14, ARFGEF1, NBR1, PTBP3, SCAMP1, RABGGTB, NUS1, RHCE, MCL1, SPTSSA, F5, ZFX, ADH6, CLCN3, MAPRE3, INSIG1, SLC9D1, MAGED4B, PXN, KLHL41, NRG2, SLC25A11, RTL8A, OGA, CZIB, DCTN4, FEZ1, DCLRE1A, CLN5, PAXBP1, APC, ITGB1BP1, ZNRD2, CSNK1G3, DNAJB4, MPPED2, ATAD2B, ZFP64, TMEM45A, GRK5, MAP1LC3B, DHRS7, FAM149A, RPP30, IL5RA, BICC1, FYB1, EFCAB14, DNAJB6, PELI2, GPN1, STEAP3, PYGB, SCGB2A1, BUB1, RWDD2A, RABL3, RFC5, UBE2L3, EML1, LIG4, ACP1, KRABD4, ANGEL2, BBS9, CHMP2B, FHL1, MECP2, WDR70, SEC22A, MDFIC, GLUD2, DNAJC9, LIMCH1, EIF5, IMPG1, CHST7, PCDHGA9, LAMC1, NSUN3, ICMT, ARID4B, CNTLN, SMYD3, ALAS2, SMC4, NDNF, COMMD4, SIX2, GDI2, SLC25A15, TMA16, CELF1, SLC39A8, ULK2, KHNYN, NUP214, TSLIG2, SCHIP1, VPS13A, WDR47, RALYL, PKP4, ARFGEF2, ETF1, VPS13B, TXK, AP3B1, COBLL1, PPP2R3A, CANT1, POMZP3, RGS2, TCTN3, GOSR2, ARHGAP6, CREM, NR4A1, MORC4, DST, TRIM32, IMPDH1, TOR1AIP1, C5orf22, RNFT1, POLR1G, MOCS2, ETNK1, MED17, THADA, C2orf42, DDX10, ZCCHC4, TGFBR2, PHC1, OXR1, JUN, MAN1A2, MAPRE2, CHIC2, STX8, GABPB1, RHOBTB1, AUH, TOGARAM1, TIMM9, ALG9, FUT4, INO80B, STAT6, PLPP1, KIF1B, TAF1C, RGPD5, SNX17, BHLHE41, ATP6AP2, CENPQ, DAXX, ZSCAN5A, ARHGAP29, EHD3, CALCA, TCEAL9, PPM1D, GHR, DLG3, CSTF3, PPP4R2, UBIAD1, SRPRB, KAT6B, RCN2, USP21, ERAP1, RAB28, PACC1, PALLD, ADAM10, GLIPR1, SDC2, RCHY1, GAS7, GORASP2, MAP2K4, SINHCAF, VRK3, CLGN, CCN6, MAP3K7, RPP40, LIN7B, NR4A3, PTPN4, PCDHGA8, USP7, NUDT4B, NMT2, SNX4, SZT2, ZSCAN16, CEP63, HFE, NDEL1, TMEM47, PPP2R1B, CAT, ARIH1, CHGB, BCAP29, DTL, TMEM185B, PALS1, B4GALT6, RGS17, FLII, HLTF, SNRNP27, AMACR, RTN1, PCDHGB7, CSTF1, SNX27, TBL1XR1, SLC16A3, GLG1, RPA1, DIPK1A, POC1B, HMMR, DIMT1, FOSL2, TIMM44, PEX11B, H3C10, ZNF225, TMEM43, FBLN1, HADH, PIAS2, RGPD6, TOMM22, PTCH1, EIF1AX, TGM2, RAB6B, PIK3C2A, JAK2, ILK, ZNF45, COL11A1, CAMSAP1, ESR2, MRPL11, DNAJC16, TMF1, RAD50, GADD45A, ENTPD3, TLR4, PMVK, FUT8, SIAH1, AGK, ANAPC10, SUCLA2, PDCL, EXTL2, MAPK1, IFT52, DNAJC10, MINDY3, KDELR3, HEPH, CA12, SPATA2, USP39, GK, PNO1, BCKDHA, PDLIM4, VAMP3, FAM13A, STAM2, TIMM23, HOXD13, ATP2C1, ESF1, DNAJC24, PHTF2, MERTK, EFNB2, IFIH1, PBX1, ASB4, RRP7A, MROH7, NDC1, TUBD1, DYNC1LI1, TAT, MBNL3, RTCA, MARCKS, PPP1R2, MAGEH1, PIK3CA, FAM149B1, PEPD, AASDHPPT, PEX7, RBM15, SDF2L1, ARMC1, PCDH8, MBOAT2, CCDC91, ITPRID2, PSG3, GSE1, EIF4E, YLPM1, PCDH11Y, MGAT4A, ZNF157, METRN, NUP50, CDK12, ZFP36, PPP1R8, UBE2D1, FASTKD5, HIRA, C1QTNF3, CLPTM1, CYP20A1, ARL4C, ID4, ZNF318, ZNF717, CCN1, ATG5, TRIB1, CHSY1, RSRC2, UBA6, DAB2, TNFSF12-TNFSF13, OSTM1, TMEM50B, NUP37, MAPK9, FERRY3, CLIC4, CUL4B, FANCF, DKK1, DTWD1, ZMYM5, UBE2S, MS4A6A, ANO1, POLD3, MEX3D, ASB13, IL13RA1, ZNF112, PARP2, ARHGEF26, MRPS17, ABCA1, GLRB, AIFM1, AP1S1, IL1RAP, PCDHGA1, BLZF1, SERPINA1, RRAS2, UTP3, HGF, RNASEH2B, AFG2B, TMOD3, TGDS, NEFL, MKLN1, MAP2K5, KLF3, ASCC3, SLC33A1, RHOQ, HIBCH, ITGB3, XPO7, NPEPPS, UMPS, COMMD9, NNT, ZNF232, CLCA2, MUC5AC, FGD6, RECQL, HTN3, UEVLD, ERLIN1, PCDHGB3, RIOK3, MARCHF5, ARMH3, DCTN1, FEN1, CDK11B, CLN8, LRP2BP, APTX, CCZ1B, ITGA6, FH, UGT1A9, CARF, LAMA3, ENOX1, RFC4, ANKRD26, BET1, PTGS1, WFS1, PITRM1, GLUL, MLLT10, MACROH2A1, MIF, ITSN1, EIF3J, SC5D, ABR, SLC5A1, SLC16A7, SLC25A32, SH3BGRL, TRIAP1, FDXR, SHC1, GATA6, COX11, TANK, CP, RHOT1, C11orf71, HMGCR, HRAS, PCDH11X, RANGAP1, SORT1, CNPY2, SCN2A, RPS6KC1, NEDD9, PAFAH1B3, CTSO, FARS2, MTARC2, SPART, TRAPPC11, LGALS8, ZMYM4, PEX2, SOSTDC1, RAB23, HPS1, UBXN6, PRPF18, ESRP1, PI4K2A, LARP4B, FBXW10B, IFT56, HBG1, PRKD3, AP5M1, PTP4A1, MUL1, PTPN12, ELOA, EEF1AKMT3, EGFR, MAP3K2, MRPL16, MNDA, UGCG, SACS, SLC61A1, VPS26C, CD36, ZNF557, PRDX4, NOP16, LDLRAD4, EGLN1, SLC39A9, NEMP1, MYC, YWHAZ, FARP2, BPTF, TPR, CCL23, PFKFB2, CALM3, SEH1L, UVRAG, IDH3A, DEPTOR, RNASE4, ZNF195, PGM3, MEIS2, PDCD4, THAP10, GBE1, CAMSAP2, VGLL1, FAM171A1, VANGL1, FGF13, TRIM36, TRIP13, P2RY13, HBG2, ID3, COPS2, GPHRB, RC3H2, EPOR, CTSB, POLA1, SOX9, CCDC22, DUT, MINDY2, TRIO, CRYZ, EFHC2, SCCPDH, SCRN3, ARHGEF11, POM121C, VDAC1, HSF1, ACOX2, UBE2M, TM6SF1, ZNF22, NSD3, TRMT13, CDK4, TSGA10, RAB11B, ERG28, DCAF15, FCGR3A, PRMT2, BZW1, STAG1, DHRS7B, DUSP3, TOX4, PEX11A, OXSR1, PTPRN2, MYRIP, BCL7B, PAX9, CACNB3, CYRIA, DCUN1D1, SLC25A17, RPH3AL, GULP1, CLDND1, PPP6C, NAGK, MINPP1, GM2A, SLC38A2, LEPROTL1, GAD2, C21orf91, RNF146, WAPL, YES1, DCPS, FHOD3, FICD, ZW10, GPATCH2L, CSTF2T, SF3A1, PCDHGA12, TOPBP1, MTRR, ABRAXAS2, PDSS1, EAF2, MED14, HSPA4L, CREB3L2, FAM168A, KPNB1, PNP, LRIF1, MTHFD2L, PDZD8, CALU, KCTD14, RAB27B, TMEM11, PRSS12, CDH1, HSP90B1, ASCL3, PPP1R10, PDE4DIP, SPRR1A, DENND2D, LRRC31, RGS1, SLC6A15, PEX10, TYW1, AP1G1, LPAR1, PIEZO2, IDH3B, TSC22D2, BCLAF1, CEP76, MRPL42, EFCAB11, PCDHGA3, SGPP1, CREBL2, MIOS, CHST4, MAP4K3, B3GNT2, CYP3A5, TRIM14, PPP3CC, CPNE3, AP1S2, HK2, ABCE1, ARHGAP35, GLMN, UTP25, RGS4, ALOXE3, ATP6V1D, RAP1GDS1, SNUPN, RINT1, AIMP1, TSPAN31, NACC2, P2RX4, ZNF302, MAP1B, SEZ6L2, WBP11, ZBTB1, APPBP2, PRKCA, LY6G5C, NOL7, ALG13, SCYL2, SEL1L3, QTMAN, KLHL12, IL1R2, MCAT, YWHAE, PPP2R3C, FASTKD2, GARRE1, ZNF223, LSM4, ZNF184, CHORDC1, IL17RC, UCK2, RPGRIP1L, TOB1, SNX19, NSD2, TOB2, NUP62CL, CRNKL1, SNAI2, CHST3, NR4A2, RNF128, SPIN2B, DYRK3, MEP1B, GMFB, ZDHHC3, PCDHGA10, UBXN4, CPE, PAK1, UGT1A8, SRBD1, LIN7C, NME1, HBZ, ASPH, CUL5, STK38L, CDK9, MCRS1, TNFRSF11B, SNX6, ZFYVE21, TMEM38B, NBAS, IRF4, TGFA, VWA8, GIN1, MRPS30, COLEC12, DDA1, UBE2D3, ALG8, PRORP, IQCE, PLCL2, NCBP3, FBXL7, AGPS, ZNF354A, HOXD1, EML4, DCPH1, LBH, HBD, RAD17, STX17, ARPP19, RAD1, CD164, PACRG, SENP7, ARMCX1, SUPT7L, UBE3A, GALK2, SERPINA3, TIPIN, MORC2, TENT5C, UTP20, PEX1, IL1R1, MARCHF7, SNX13, TMEM260, WASHC5, LPIN2, AFTPH, TEX28, HSPA13, IER3, CENPM, EIF2AK1, HMGCS2, FEM1C, POT1, RHD, NSDHL, TRAPPC3, MRPS7, PLCB1, NPY1R, PRMT7, BNIP1, PF4V1, BRIX1, ZNF592, ABHD6, ZNF200, SMAD2, MTFR1, DDX3X, PRMT3, DCAF11, MGAT2, GSN, SELENOT, TM9SF1, RNF138, UBE3B, GFUS, SLC4A7, STAT5B, ABCF1, GTF3C5, ALDH1L1, ASTN2, ATP2B1, GLUD1, CDK14, GGA2, ERO1A, DUSP2, NCOA3, ANK3, RAD51B, SSX2IP, BTRC, GATAD2A, RGPD8, DHCR7, ARL1, PITPNA, CDS2, SERBP1, ZNF442, CXCL8, NOD2, URI1, NELL2, COPS8, DOCK5, ARG2, ZNF75D, HELLS, USP34, MAP7, PEX5, TEX261, PLPBP, VPS13D, NRIP1, LIMK2, NUP58, CCR2, TAPT1, MOSPD2, SNAPC3, ACVR2A, CEBPG, ZNF576, ATP10D, PDK3, ZNF473, CDK5, TMCO1, UBFD1, BMAL2, CAND1, SDF4, ANAPC1, GADD45GIP1, ZNF43, SOS2, FZD3, PAK2, DCBLD2, ZNF280D, HEY2, PATZ1, IDE, KLHL7, ZNF208, TNFSF18, FCMR, RNF14, TPP2, TMEM106B, MCMBP, MFAP3, SLC35A5, CREB3, BTG4, MTMR2, HILPDA, BLTP3B, ACSL1, ARHGDIA, BABAM2, MLF1, AP2B1, ZC3H13, PPIF, ZNF688, SLC25A46, GNAS, ROCK1, TBCB, MOCOS, PIH1D1, LARP4, PIGO, NMD3, PGAP4, NRGN, PDCD2, NRP1, TPP1, LRRC49, SRSF1, CWH43, EBAG9, PAGR1, SMCO4, FPR2, CSPP1, PPP1R3D, FUT9, CEMIP, TIMM23B, CNTN5, CCDC6, EXOSC4, CYB5R2, ICAM3, EIF2B3, MYCBP, TUT7, PSMA2, ROPN1B, UPF2, PCDHGA4, SMG8, IPO5, AGPAT5, SWAP70, NECAP1, IMP4, KIN, SPRR2B, CIAPIN1, BRAP, IQGAP2, IRS2, CLEC16A, UQCC1, FLAD1, PTBP2, ARHGAP5, ARF4, GAPVD1, TULP4, PLA1A, RNF123, NFYA, CLASP1, PDE6D, PAK5, RPRD1A, ITGB2, NPL, POLR2C, ZNF148, ST3GAL6, NFX1, SYPL1, LST1, MME, MRPL15, ACLY, PPP4R3A, SCG3, SLC30A5, MRPL17, NCOA1, CEP112, PGGT1B, TSPAN12, CSPG4, TMX4, MAZ, GALNT4, SRP72, ZNF593, RIPK1, HAT1, SPDL1, CCNB1, FBXL15, KCNN2, MEX3C, C11orf24, UBE2H, GFPT1, SFRP4, FAIM2, NUP88, SSX2, PPIAL4A, SENP5, ADGRV1, DEFA5, RASSF8, M6PR, CCPG1, BMP8A, CORO1C, RMND5A, PTGER4, PDE3B, SNIP1, PTGER3, HMG20B, DIP2C, LEPR, CUEDC2, ALDH3A2, TSR1, EIF2S3, MYO1F, GART, TNFSF13, PIK3C3, EIF3A, PSMD5, RAB5C, UTP14C, PYCR3, KMT2A, PEX19, AGA, PON3, LRRC40, FBXO28, B4GALT4, GP5, RNF8, BAD, INTS6, HTR7, DUSP11, TRPC1, SDF2, ODF2, STAM, GIGYF2, TLE4, MAPRE1, TPD52, RFK, DMAC2L, H2AZ2, UBE4B, CREB1, HSDL2, ZFY, ZMAT3, TMEM33, SNRNP40, EXOSC5, ZNF532, POLDIP3, MED28, SDHC, ENDOG, MRPL18, H4C12, ADAM23, FKBP1B, BABAM1, ZNF410, SNURF, HAUS3, RMDN1, PDZD2, SRSF10, WDR1, RNF141, H2BC12L, GTF2E1, SLC22A5, PLGRKT, MPHOSPH6, TXNRD3, ST8SIA3, CENPF, CD59, IL7, MXD3, GMCL1, TRAPPC2L, KLF6, SATB2, DUSP6, LRRC8B, S100A7, C6orf120, PHLPP2, HNRNPA3, OGFRL1, AIDA, MGAT5, STIMATE, APLP2, CST6, TASOR, PKD2, GOLGA1, UCHL5, ODR4, NF1, NPHS2, PCDH7, RPRM, WWOX, SNRK, NEK4, RBM8A, NME8, RUNX1, MPZL2, PTPN2, PUM3, RAB2A, AGTPBP1, PPP3CA, LPAR3, DUSP10, PCDHGB5, RRP8, VPS72, ZSCAN32, LRP12, MACO1, UBE2N, PCSK5, TRAPPC4, SLC5A3, HSPH1, SUB1, MSH2, GCNT1, PNPLA4, ADO, PLPPR1, SLC35A2, MAGED4, MRPS2, SLC11A2, PPBP, ANAPC5, KPNA4, CSE1L, TSPAN2, TMED2, ZNF292, UBXN8, ZNF175, TRA2B, CALML3, NUP205, ISOC1, CLTB, OSBPL11, RPA2, LSM5, ELAVL1, PRKRA, PAFAH1B1, PPP1CB, PTPRR, RASA1, FKTN, PCDHGA5, ADSL, CRY1, ZFR, CDC42EP3, PCID2, ADH5, DNAJC12, TLR8, MAPKAPK2, ETS2, LCMT2, BCL11A, NECTIN3, CD302, MRPL13, TOLLIP, AIF1, ZFAND1, ZNF24, TTC17, ARFIP1, CKAP4, RPUSD2, SLC1A4, ABL1, TXNDC15, SETD4, SHQ1, DOP1A, ORMDL2, POP1, TAB2, WDTC1, HOMER2, ZNF609, MACF1, VPS8, WARS2, ME2, CAPRIN1, PUM1, PTEN, EXD2, GNAI3, ERCC8, NR2F1, G3BP1, ZNF253, ACTR3B, THBD, NCAPD3, RBM15B, TRIM3, PWP1, MKKS, BCKDHB, SRD5A1, DAZAP2, ACSBG1, ADPRM, LHCGR, FNDC11, CRIP2, IDS, PCDHGA2, TOMM70, MAP4K5, SEL1L, ARF6, GOLT1B, ABHD10, DDX28, SMAD3, BSG, TPGS2, ALMS1, PPP2R5C, LIAS, DESI2, ESRRG, SEC63, SSBP2, PDXK, AP2A2, PKP2, ZNF143, NEK1, BMAL1, KLF12, ING1, DMD, RAB3GAP2, TTC4, RHCG, WTAP, ELMO1, CPSF6, ARRB1, SMAD1, CYP51A1, CAPN5, QDPR, XRCC4, PAK6, LANCL2, SLC39A7, CORO2B, CDKN2A, SGPL1, PPFIBP1, ARL2BP, GGCX, NPAS2, MTERF1, TUG1, SLC39A6, CD24, GYG2, TRAF4, MPZL1, TBC1D19, MEN1, ABCF2, CLCN5, LAMP1, ZNF33B, FKBP1A, SEC23IP, ERAL1, NFIL3, CD46, PTPN20, TWF1, LMO3, ING2, BDKRB2, RDX, R3HCC1L, ARL6IP5, CITED2, RABAC1, MEST, NPC1, STX3, HECTD3, PAXIP1, C6, OGT, CCZ1, ITFG1, ANKRD12, MIA3, MTMR1, ANKRD46, AREL1, GPHN, TASOR2, NAA16, SP1, COG5, CPD, BRCA1, PCDHGC5, GJA1, CGGBP1, MSH3, GPKOW, PLD1, SCG2, STYXL1, BLVRA, FDXACB1, TFAM, ECI2, CDC40, CDC27, SLC39A4, DNAAF2, NCBP1, EGR3, SLC12A2, PRUNE2, MPHOSPH10, EXTL3, PHKA1, ENSA, KLHL18, ZFAND5, PDLIM5, HIPK3, APOOL, KLHL26, DICER1, CYP24A1, GPATCH8, PSD4, NOX3, MTF2, NCLN, SNAP23, DESI1, TRIM37, SKAP2, GCOM1, CCDC59, SPP1, DPY19L4, RARB, VWA5A, COBL, VPS41, PGRMC1, UBE2J1, HBA2, UBR5, EDEM3, POLR2D, CRKL, BCL6, KIF16B, MRPL35, SOCS5, PSIP1, MOSPD1, GAS2L1, SORD, DDI2, MITF, EXT2, BAG4, SLC9A6, DYNLRB1, PTER, FOXA2, CLASP2, DRC11, DNAJB1, WBP1L, MAPKAPK5, VEGFC, C2CD3, SMAD4, EMC9, SEPTIN10, TPM4, KCNE1, PLAA, AP4M1, HACD3, ECT2, ACOX1, FAM124B, KIFAP3, ZNF207, COLGALT2, PCMT1, ANP32A, HIVEP1, PCM1, RCOR3, ERMP1, TDRD3, STIP1, TWSG1, DUS4L, CDH11, MYH8, RRAGB, FIRRM, ZFP36L2, TSC22D3, TUSC2, ZBTB10, APBB2, SPAG9, ABHD5, GEM, LRPPRC, TMED3, RRM1, TMED5, SAMHD1, ARHGEF28, RAD51C, NUBP1, AIRIM, TNFAIP3, C7orf25, MSH6, WDFY3, SAV1, CDK2, RNF39, FCGR3B, GRK3, PRKAA1, UXS1, MTUS1, ST6GAL1, INSIG2, KCNK1, PRKAG2, CPT1A, ZNF165, DR1, YIF1A, MYO5A, SOCS6, CCDC88C, JAG1, SLIT2, BUB3, P4HA2, GLS, CDK7, AGFG1, FGF14, PHTF1, RNF139, CHTOP, DHX8, PCDHGB6, PRKDC, TFCP2, FXR1, ISCA1, TAOK2, HSD17B2, OAZ2, SIAH2, JMJD1C, ZNF235, POP5, SERPINB2, MYO1E, CIAO1, SMARCC1, COX15, UBE2V1, CGRRF1, KCNJ1, LYST, MRPS18A, SMPX, GSR, UBE2B, GATM, SERPINI1, MYO1B, SPCS2, TIMM17A, GDE1, RBM4B, SSX2B, ZNF713, SDHAF3, PNMA2, ADK, CHST15, CXCL12, GATD3, GALNT1, TLCD3A, PRKACB, TAF12, HADHA, SAMM50, POLR3G, VLDLR, SPRING1, PAIP1, NAA35, ARID4A, USP24, TIMM10, EXO5, JUND, RALB, UTP14A, COIL, PFDN2, ZWILCH, MPDZ, ASF1A, PIK3IP1, TMEM97, WEE1, INPP5A, GCNT2, GH1, MDH2, ARL17A, RNF41, ANP32E, EGR1, SMC6, HIKESHI, DERL1, KPNA6, AZGP1, ISG20L2, MED20, C14orf132, PDS5B, LYRM2, CDK19, ZFYVE16, OSBPL10, ZNF37A, BAZ2B, GPAA1, SIDT2, RSBN1, G3BP2, BCOR, YIPF1, ABT1, TFDP2, APP, MLLT3, PCYT1A, TMEM242, CASD1, CD58, MOB4, PRUNE1, NEDD4L, HEXA, FOLR1, TMPRSS2, ZSCAN26, CUL2, ATAD2, FOSB, CCT2, IQCH, BCAS3, RFC2, C3orf52, PIAS4, TBC1D30, EMG1, AKAP11, SPACA9, SPIN2A, INTS12, ENDOD1, GDF15, EFNB3, HBS1L, KIDINS220, MAOA, TCF7L2, CYB5R4, PLA2G4A, EXOC5, BBIP1, NUCB1, OXCT1, ASXL2, ZBTB6, FBXL4, IFNAR1, APH1A, GEMIN6, TRIM27, HBB, MRPS28, COMMD10, LRFN3, CASK, IL20RA, ENC1, KRT17, TRRAP, SH3GL3, ATF3, WWC1, PEX6, HSPA1L, IFRD1, NXT2, KHDRBS3, CSNK1A1, PRP4K, NTRK3, AURKA, FBXO38, MRPS12, PTPN1, SAYSD1, MAFF, CAP2, FBN2, PLSCR4, AKAP12, PRPF4, GNAI1, NIPBL, CDC37L1, HACD2, GOLGA5, NID1, PPIG, SLC30A1, WDHD1, DLG1, FASTKD1, OSBPL3, BTD, NUFIP1, LAPTM4B, ETV1, AVEN, RBBP4, BMPR1B, JHY, ORC2, MAPK13, CNTRL, CCDC90B, DNAAF11, DCTN5, ANTKMT, ABI2, GATA3, CSNK2A1, GCA, SLC25A37, SNX2, CD44, KCNJ16, COL9A3, CEP135, SEC23A, ATP2A3, CERS6, SRD5A3, CDC73, ZMYM6, DNAJC6, LYPLA1, DIO1, CRIPT, PRCP, ARHGAP19, FPGT, TFF1, HTATSF1, PICALM, CHN2, RSPH14, CDK13, FKBP4, LRBA, TMEM259, GCSH, CD300A, RTF1, BPNT2, SPR, BCR, STK17A, MRPS15, CRIM1, NGDN, PCDHGA6, TAF1B, SMURF1, TMEM53, POP7, RIOK2, UFSP2, PON2, TXLNA, TP53BP1, MLX, SPATA6, GRPEL1, SAMD4A, SNAPC1, ZP3, TCAF1, KLHL24, RADX, RAD21, METTL2B, BMPR1A, LRIT1, SIRT1, SUCO, MR1, NPAT, MCM2, TPD52L1, DIAPH3, SAC3D1, SSR1, VRK1, KLF4, ECD, COX7A2L, ZNF586, HUWE1, S100A12, SNX10, MANF, NUP155, THAP1, HEMK2, SPTLC2, HTRA1, PDAP1, IL6ST, GNPAT, KDM5B, NUDT21, DNAJB9, CC2D1A, PPP1R12A, ZFTA, GALNT10, SLC43A3, CRYZL1, CDKN2AIP, SESN1, RBL2, MAOB, PLK2, PCDHGA11, MPDU1, SLC17A7, PEX3, USP36, CXCL6, PRRC2B, KPNA5, RAB30, AGGF1, RSF1, PRKD1, ITPR1, PDHB, MICALL1, CEP192, ZZZ3, DEFB1, CSF3R, UTRN, RAB22A, SLC19A2, THOC2, TTC1, TPK1, NEK9, CALD1, NR5A2, G6PC3, STT3A, KANSL1L, ATF6, RPS14, PAM, IFT70A, ETFA, CYBRD1, C10orf88, ACVR1, FKRP, MTM1, CDC14A, DIS3, MYBPC1, TK2, KIF2A, POLR3D, MAK16, MARCHF3, NFYC, RDH14, KDM5A, EMC1, ZBED8, GSPT2, DCTD, PPIH, ITCH, SPRED2, CLIP1, DLAT, FKBP11, NUDT13, SYNCRIP, CHD1L, TMEM126B, PHF2, STXBP1, ZBTB11, HSPA9, ATP6V1A, DRG1, CMC4, OGFOD3, DPYSL3, UBE2A, CDC5L, FHL2, SPTLC1, SYNE1, KLF9, PFDN6, ATP6V1C1, ZNHIT3, CCNG2, PDS5A, OPA1, PSEN1, EXOC7, PRNP, THTPA, ZNF571, YIPF5, RNF113A, CD80, HSPA12A, FOXD1, BTG2, CACYBP, CDC6, RTL8C, DDX19A, WWC3, CAVIN3, ANKEF1, CORO1B, TNKS, NSL1, PDE8B, ARHGAP12, ELF2, COQ3, ORC5, CAAP1, PEDS1-UBE2V1, GPATCH1, FOLH1, SEC24A, KCTD9, ARPC4, GNS, TMEM63A, TPM1, PDZK1IP1, SUZ12, SLC4A4, PTPRG, SAP30, OSBP, PAPOLA, BLTP2, BPHL, UCP3, ATG12, DNAI2, TMEM208, GAS1, HBEGF, ANKRD40, SCD, TTLL5, SIK1, PCDHGB1, PI3, LYRM4, INHBB, NOAZFP, RLIG1, PCDHGB4, ARMC8, LYSET, PAQR3, SENP6, SRGAP2, PAWR, RBM19, NLRP1, SLC25A20, RAB4A, AGO3, ALDH6A1, UPF1, RPGR, MED21, F8, BICD2, IFNAR2, ABHD17B, GOLGA4, ICE2, TPRKB, PCDHGC3, BAG2, ARL17B, KCMF1, DCUN1D4, LOX, PCSK6, ENPP4, NPAS3, SERPINB8, RNF170, FZD5, TDP1, CDR2, RABIF, PINK1, CCNH, MAP4K4, TSN, INTS13, MAGI2, ATG14, USP4, NEK11, TNPO1, BMP2K, PCTP, EIF4B, RAD51AP1, TIAL1, GPHRA, GTF3C3, MFN1, UBE2W, WAC, CRLF3, MYH10, ATG101, COMMD8, THNSL1, ZNF771, PCGF1, NARS2, TRIP11, SENP2, ELL2, MFHAS1, RUFY3, P4HA1, MRPL48, CXCL2, HBA1, ARMC9, CDYL, IPO7, CLK4, RARRES1, HTRA2, RAD51, DAPK3, HIVEP2, RAB14, STAMBP, KIF18A, RAI2, CEP170, TBL2, CNN3, GPR137, VTI1B, AGO2, KAT5, DYRK2, ASXL1, PPP1R15A, COPS6, MED8, POLR2A, CANX, WIPI1, SLC17A5, FOS, PREPL, RAB5A, IER2, KCNMB2, KCTD12, IQCK, TMEM135, RANBP2, WDR5B, PSME3, ST6GALNAC5, ALDH18A1, ICA1, BICRAL, SORBS2, PID1, CBX3, GALNT11, C6orf62, RNF13, H4C11, EZR, THPO, ALKBH1, CNOT8, SLC25A14, HACL2, TCF4, SLC25A1, CLINT1, SCAMP2, AZI2, HEMK1, ASNSD1, KLC1, PSMB6, WNT4, BECN1, ADI1, RBM34, PDK2, FAM184A, CEP43, CERS2, PAICS, BORA, NRF1, IFT88, PLOD2, ROCK2, DCAF17, SEC23B, CBX7, BEX4, TTC33, ANKHD1, SAXO6, PIGF, STX7, TEX12

Column: OTT-6-447-S4.xml.xls-t-test_p-value_threshold_0_05-Unnamed_124
Caption: Health. The fold changes of genes that were upregulated in cancer are also reported (**Supplementary Table 4**)  The fold change of genes that were upregulated in cancer
Genes (1518): MTHFD2, PLEKHA4, PLAU, IL32, TOMM20, LGALS1, FERMT1, CHST2, KIF11, UBR7, ACTR3, TAF9B, M6PR, NUDT21, TCOF1, OPN3, ATG12, TNN, MAPK6, SELENOV, CCDC9, RCOR1, GNRH1, NFKBIA, CDH4, ALYREF, NKIRAS2, ADAM11, IMPDH1, MAX, DNAJC8, PRSS27, SOX4, FGFR1, NRM, ELOVL3, CEACAM1, ATP2C1, LSM14A, RPS7, NXT1, COPZ1, PARP6, NR1H3, NTMT1, KRT5, SLC6A8, PCDHB11, VPS13D, PTHLH, CLDN5, SH3GL1, POLQ, VKORC1, CBR3, ANAPC1, EIF2AK2, GTF2F2, LRMDA, NAMPT, FGG, FNDC3B, RPL22L1, NCBP2, MVD, HMGA2, F13B, SOCS7, DVL3, ANGPT1, C8orf58, H4C3, RSRC1, LCE1A, LMNB1, BID, SERPINB5, DDX18, IFITM3, STX17, MIB1, THOC3, SLC2A4RG, APRT, PUS3, LOXL3, UBTF, MYO10, PHLDA3, CHCHD2, LSM12, MXRA8, LRFN4, PAK2, ADM, FADS1, SCARB1, ENO1, HYAL1, SEMA3G, PHKA2, COL5A3, MMP14, CREG1, GJB2, LSM8, SYT15, SNAP91, GLRX5, PENK, SLC35G1, SLC39A14, JPT1, TARS1, EMP1, LSM4, ST6GALNAC5, DTNB, DIAPH3, ARID3A, C1QTNF2, NAA50, DGCR8, TMEM117, CEBPG, FASTKD5, HMGXB4, DIP2A, SUN3, BZW2, PES1, E2F1, HMOX1, TNFAIP2, CCL26, DDX39A, MAP3K10, NLE1, ANKRD36B, VMA12, ACTG2, IFI27L2, GSTM3, PPAN, RUNX2, AGO2, PSMB2, TSPYL6, CTPS1, MEST, ARSI, AKIRIN2, PABPC3, GARIN3, RNF157, PRPF40A, LIMK1, STYX, DCAF4L2, UBE2Z, COX11, SMIM29, NUF2, SRXN1, FTCD, KDELR2, DESI2, CHURC1, FZD7, SCHIP1, CENPW, RGMA, DHRS2, S100A16, ABL1, POLR2J, GAMT, CDC25B, COL10A1, NMB, STAG2, UBA52, MKKS, PLOD1, BOP1, EHBP1, CDKN2A, COL1A1, SUMO3, ILF2, ZNF519, GNB4, MRPS24, TRPM6, POLE4, RPS19BP1, MAPRE1, IFITM1, VCAM1, TUBA1B, PARD6G, DYSF, SNX5, ARF5, ATP2B2, MAGED4, ECT2, UNC119, PROCR, DOK1, PLEKHG3, SNU13, DUT, PRSS21, DKK4, RPS16, TFG, ENO2, BICD2, BRIX1, SLC25A32, KRT16, ARFGEF3, TATDN1, YY1, LOXL2, HK3, TRA2B, SELENOT, CSAG1, WIZ, SNRPC, HRH1, DAP3, G6PD, DBI, SLC25A5, PITPNB, RNASE1, KIF22, RAC2, COL12A1, BLMH, XPR1, NDUFS6, CRIPT, ADAM20, SNAPC2, MORC4, CHTOP, SUPT16H, IL11, PLEKHA1, CHTF18, METRNL, TTYH2, HACD2, FEN1, SPP1, LYSET, ASNS, ATXN2L, RBM28, TMEM184B, CRYAB, ADIPOR2, HSPA13, E2F2, ARMC8, C1QTNF6, MEX3D, VRK2, RPL24, LMNA, PLVAP, FLNA, TSEN54, TIMM8B, GCNA, SUB1, METAP1, CDC42, APOBEC3D, ZFY, COP1, SLC25A17, GARIN2, MIF, SYNE1, TBCCD1, WNT3, AFG2A, ACAT2, THPO, H2BC9, ZNF281, PIEZO1, ZNF687, ALKBH2, UBE2I, ACBD3, MED30, H2AC20, SFPQ, CD99L2, TP63, B4GALT2, SCRIB, SKA2, MYLK, RERE, ENTREP3, AP2M1, MSN, TIMELESS, FOSL2, TBX3, XPO1, PRNP, PRKCI, S100A8, TROAP, ASF1B, EFS, SMOX, MRPL9, GNS, PIK3R4, HEPH, THBD, NAPG, COL17A1, NONO, BEX3, MIA2, SYNRG, RNF26, PDCD10, YWHAQ, MALL, PFDN6, FSTL4, HLTF, ATP6V1C1, ZNF77, TNK2, ASPHD1, MRPL19, SNAP29, PLN, NACA, QSER1, FZD9, ASCC3, CDH3, PPP1CC, RBBP8, VEGFA, RANBP1, RPS29, TM4SF1, P2RX7, GCN1, MPV17L2, LSM5, ITGB1, MRPL30, PAFAH1B1, ARMC12, FABP3, TUBA8, XXYLT1, KCNMB1, DENND1A, CBX1, TPM4, ZBTB32, ACKR3, C1QL1, TCF20, FSCN1, DLGAP5, CHST14, SLC38A2, HIF1A, RPS6KA4, UQCC2, PODXL2, COL27A1, HSF1, TMEM106C, KCNK15, CXCL9, SDS, PSMC2, MYOZ3, RPL7, AP1S1, TNNT1, FCER1G, HNRNPUL1, GYS1, LSM2, SMC6, GNPNAT1, POLR2K, ATF2, IGF1, WASF1, TRIM28, SREBF2, MRGBP, ZBTB41, CDA, EIF4A1, GPSM2, PGM2, PPIAL4A, KIRREL2, CLDND1, DOT1L, DTYMK, IFNGR2, CKS2, CEACAM20, TUBB2A, RPL23A, CHMP1B, MMD, HEATR1, TACC3, ZNHIT3, SKIL, TMTC4, ERG, POLR2G, ACTR2, KCNS3, HSPB1, GALNT10, LAIR2, MAGEC1, AP2S1, SALL4, PSMD12, DLX4, IFI16, TMSB4X, CDK4, HFE, BOLA3, SNRPG, IER5L, IL5, DAPK2, TBL1XR1, GAA, POLR1G, KHSRP, RPL35, NIPSNAP1, FCHO1, STK38L, B3GALNT2, BCL2L11, H2AC17, RPL18A, FYTTD1, RELL2, SLC38A1, TMX1, CA5A, SLC39A6, PSMD2, MCM2, WWTR1, TENT4A, ZWINT, DCUN1D1, BIN1, LBR, DAO, PCDH17, NID2, DDT, DNAJB6, MGME1, SPC24, RPN1, TIA1, LRFN3, RPL31, PCK2, RAD21, LAMB1, NPLOC4, UGGT1, NSUN2, EEF1E1, BROX, CDCA7, STC2, RBP1, ATAD2, ZNF589, SOCS2, MRPL51, CBX5, FAM76B, MSH6, IGFBP4, PPRC1, CCNE1, OLA1, CSAG3, LAPTM4B, SIAH2, TRIM24, APBA2, LYPLA1, KRR1, PHB1, LY6G6C, TIMMDC1, MYH9, PARP1, TNNT2, OASL, COX6C, NDUFB4, YES1, NACA2, MRPL12, CNFN, P3H4, POP7, ST3GAL1, DICER1, CALU, PSMA6, A1BG, THAP8, CDC20, FDPS, TRPV3, CHRNB1, FXYD5, SMARCE1, GUCA1B, EIF3E, LRP1, COL4A2, SLC16A1, RPS5, TUBA1C, GCSH, STMN1, MON1B, SUZ12, ARMC10, GNAZ, YWHAB, KPNA2, VPS8, RHBDF2, RCN3, DCAF13, NT5DC3, GBP2, PRC1, CYRIB, XG, DGAT2, RPL19, ZEB1, NECTIN1, XRN1, GUCD1, SCNM1, EN1, SMYD1, TXNDC5, HNRNPC, AHCY, ZNF706, COL18A1, SREBF1, ULBP1, CCNQ, CCT5, MIS18A, RPS2, ANAPC7, EFNB1, E2F3, TK1, SPARC, FBLN1, FGA, BTNL2, IRX6, SNRPE, ABRACL, FNDC4, SCGB3A2, AURKB, MARK1, PCK1, SPRR4, MYBPC1, UBALD2, HMGB1, YWHAG, ZDHHC18, VCL, DNAJB1, CAV1, ARL8A, SPAG5, MTHFD1, MRPL14, ZNF48, CINP, NOP10, SSR2, FAM162A, AFP, C14orf119, HNRNPA3, NFE2L1, NABP2, UPP1, ODAM, WDR12, C1R, GALNT14, C1S, ENY2, HOMER3, SDC2, PHF8, PABPC1, SNRNP40, PSMC6, CAND1, MAD2L1, HP, CACYBP, CDX4, EMID1, HK2, PRCP, MYL9, FUBP3, BRCA1, WRAP73, MELTF, VPS72, NFATC2IP, SIKE1, C7orf33, USP29, LSM7, SUMO2, EIF4A2, RWDD1, NXPH4, HIP1, SFRP2, ADTRP, GRB14, CHI3L1, RRM1, HNRNPL, REEP4, H4C4, AKR1B10, PML, ROS1, TMEM79, RNASEH2A, RAB21, ARMCX6, ERO1B, SEH1L, EIF6, SDAD1, PSMG1, NCAPH, ADAT2, DNMT3A, LAMA4, SPRR1A, THEMIS2, SEC62, GSTO1, CD200R1, RPL21, GATA3, ATP5MC3, ANKRD2, SEPTIN3, TCF3, PLD3, CEBPA, COL6A2, PAXX, RBM33, H2BC14, GMNN, KIAA1143, SFTA2, NEFL, TMEM147, RPS10, RPS18, TMOD1, POLR2J2, RPP25, AMMECR1, FKBP1A, VSIG4, ODC1, KRTAP1-3, KLK1, PGK1, ARID5A, CD44, SAP30BP, LCE3A, RTL8C, KPNB1, PRCC, MRPS12, ENO3, EGLN3, PRKD3, SAP130, TPD52L1, CBX3, TIMP2, NFE2L3, LRPPRC, BDP1, LPL, RPS26, PSMB4, SNRPB, EBP, FABP5, NXPE1, RAN, SNRPB2, CNPY2, NME2, PAPOLG, PDIA2, DHCR7, TIMM9, COPS9, PSAT1, HOXD10, WARS2, EXO1, YEATS2, TMTC1, ZNF587, HTRA3, CLPX, GATAD2A, GPER1, ARPC2, SLC44A1, SOHLH1, SP140, ADSL, TNFSF13B, BBS5, CCNB1, DSG3, CSTA, MMP1, JUP, MAF, CRABP2, EIF3H, TSPAN5, RFC4, ANKRD13B, TMEM97, HSP90B1, ZNF468, MPPED2, RELB, PTPN11, NRBP1, PTTG2, MAN2A2, PFN1, PPFIA4, RGS16, YKT6, DPM3, ATP5PD, NPR3, PREB, ZNF503, UNC45A, CCDC167, CCDC88A, ABHD12, TNFRSF10A, CD70, PHLDB2, SERF1B, ALDH1L2, H2AZ1, PPT1, CCT3, FGF10, PDE4DIP, ORC5, CHIC1, ITGA6, ME1, NPAS2, RHCG, TRMT10C, S100A9, KHDRBS1, LAMC2, FXR1, CTSC, PARS2, EIF3M, SFN, APOC1, EIF4G3, GYPE, MAPKAPK2, GAGE7, MCM3, POM121, DESI1, MAFB, RFLNB, RRAGC, FBXO32, TOMM40, SOCS1, RAB9B, TSEN15, CSNK2A1, EIF4G1, SEPTIN6, FGD6, SLC8A1, MRPL36, MFSD12, NPPC, MOV10L1, SPRR3, CLPB, ELOC, DKC1, MAPK11, UBA5, ISG15, SSBP3, NT5DC2, SLC10A3, UCK2, ANXA10, RBM8A, EIF2A, NEFM, ARL4C, DDIT4, HNRNPU, SND1, RIPK2, E2F6, ALAD, STAMBP, RPS27, PRSS3, ARNT2, PLEKHG2, PI3, BTG1, SLC35F2, CYCS, CBS, POMC, TTYH3, RBMS1, SNRPD3, PTDSS1, ZC3H15, ZP3, POLD1, GSK3A, SELENOM, CXCL10, P4HB, HSPBAP1, RASL11B, FRS3, TSFM, SYT12, MPST, FOXF2, ZIC4, EXOC5, PSMA7, ID3, MYH11, MARCHF7, H2BC13, GMIP, MRPL47, SNAI1, RGPD2, MRPS15, TMEM14A, TRIP11, GGCT, PIGY, SMPX, UGT3A1, TXNDC17, MMP11, ZMYND19, AS3MT, IGF2, CCNB1IP1, P3H2, PLEKHO1, ETAA1, DSP, LEP, TOMM40L, CTSV, CCT4, KLK8, TUG1, LLPH, JOSD1, ACTN1, PPP1R14B, MTF2, TUBB6, SRPRB, FAM117B, JMJD6, DCBLD1, GON4L, MEPE, SNTA1, WDR53, CD33, UTP6, PHLDA1, MAPK13, MCM7, PDRG1, COA6, TPD52, CALB2, LSR, ULK1, PGAM1, CA9, METTL15, CENPI, H1-0, EFNA4, ZNF638, VAMP3, YTHDF1, NKRF, STX16, PPEF1, GPI, SAMD1, PDE3A, APEX2, KRT14, PPP1R14A, DDX10, GART, NCLN, RPL22, KIF4A, ERGIC2, PEA15, SNRPA, KRT24, CDC45, DHDH, HMGCS1, UFD1, ERMN, B3GNT8, NBN, PTGIR, ILF3, NNMT, RHO, TCEA1, PNLIPRP1, EDEM2, PLP2, ATP1B3, IRF6, MBNL1, BCAP31, KIF7, KCTD5, MRPL3, KHK, PTRH1, TINAGL1, DDA1, ACAD9, LTV1, PLS3, PSMD3, ACTB, WDR43, SAE1, TIMM13, TNFRSF10B, SLC5A6, LCT, FSIP2, SLC4A10, GLS, PMEPA1, MRPS22, PAK1IP1, DKK3, FBN1, CEACAM19, TMSB10, ATP6V1F, CHRM3, CPT1C, ABCB5, PTPN12, UNC45B, ALG3, CSE1L, TMEM132A, PPP2R3A, NOP16, IL18BP, ATP2B3, SRSF1, CMTM3, ADAM17, PKM, SLC3A2, FGF1, SLC19A1, PWP2, METAP2, TYW3, SLC4A3, NKD1, RNF7, ABHD4, RPA4, EIF3J, TAOK3, GAPDH, ATF4, LRRC59, CCNT1, PPFIBP1, NOP56, NSD3, TTLL12, LIMD2, IFRD1, PUS7, FBXW8, SPRN, ELMO2, ADISSP, H2AZ2, RIGI, TPST2, HSPD1, ARL6IP6, NUCKS1, TMEM106B, TBCE, KAT2A, HROB, HSD17B10, FANCM, WSB2, DERL1, RNF43, GABRE, SGK1, TBX2, GPX2, MARCO, MOCS1, DBN1, MCM5, NFKBIE, RHEB, ST3GAL4, TCEAL9, ALDOA, S100A7, VTI1B, CRTAP, ZBTB24, OAS3, CCN6, BRI3BP, PDE6G, COL6A3, CALR, RTRAF, ELF4, IGF2BP1, MRPS17, DDX49, MAGEC3, ABCC1, POLG, YBX1, FTL, FKBP9, ZCCHC17, RPL37A, PSMA1, C18orf21, PPAT, PXDN, LYPD3, CNBP, COL4A1, SPHK1, TONSL, CHAF1A, MTERF3, CANT1, COL6A1, TAF1, KCNJ15, ASTN1, TIMM10, PCNX1, RPS28, FAM241B, HMGB3, ZNF708, FANCG, IPO9, MDFI, EPHA4, JAG1, CDC73, NRG1, POLE3, NDUFAF4, ARHGAP10, OSMR, TXN2, EHD2, GLRX3, VPREB1, GPNMB, RBM25, PPP1R18, ZC3H7A, APMAP, VPS54, VGLL1, AP3S1, TMPRSS11D, H2AX, H2BC12, MFAP2, GPSM1, CTRB2, PYCR1, NREP, GRN, MEX3C, ATP11A, RPS19, RAB11FIP5, CS, DDX47, CTSE, HDAC8, MYO7A, FAM120C, EEF1A2, CCL20, GHR, GIMAP4, EZH2, PHF19, SLC25A39, EIF1AX, ZC3HAV1L, H2BC15, ACOT13, ACOT9, EEA1, RAB22A, TGFBI, H2BC17, MAGEA6, TOR3A, XPOT, WNT5A, FASTKD4, FTH1, SFTPC, CMC2, CCL13, YWHAZ, PERP, GAST, NXPE3, CHRDL1, TIGAR, LMTK1, CEP170, ITGA5, WNT2B, TBX15, SCN2A, GCM2, DPH2, DSG2, LDHA, PDGFB, UBAP2L, RAB32, PDLIM5, PSMB1, BOLA2B, ZNF711, PHF21A, COL7A1, MCM6, SPRR2B, PARL, RAB8A, NNT, IL1RN, PAX6, TUBA4A, SMURF2, LELP1, SOX11, DPYSL2, GPC1, CUX1, NOLC1, UQCRH, CCT6A, FAM89B, NME1, HOXA4, AGPS, EPHA1, TPI1, POLR2H, TPM3, PSMD11, SEMA3D, DMP1, SLC7A8, UBE2C, ZNF449, DUS4L, CNTNAP2, SHMT2, CCL18, BACH1, PDIA6, TRMU, NEXN, SPTSSA, ATP5MF, MISO1, RP9, CCT7, EIF4EBP1, SLCO1B1, CNOT6L, MBD2, TDRD5, SMARCD1, MATN2, EIF3B, UPF3B, SEC61G, CRYBG2, SERBP1, NUP107, INTS13, DRAP1, FAM222A, ITPKB, CDCA3, SMPD4, NMU, ACTL6A, NDRG1, SIGMAR1, UBE2S, EIF4A3, BYSL, ARL8B, ZBTB35, CCDC50, LSMEM2, NLRP5, CYP2U1, RNF185, PELI3, STRAP, CD109, REPS1, NIN, MMS22L, SV2B, TMEM39A, S100A10, SPDYA, RPL36A, RASSF8, HOOK3, GINS2, EPHB3, ZC3H7B, PSMD4, CNGB3, TMEM87B, DNM1, RDH11, RPL6, ITIH2, PTTG1, MPLKIP, LAGE3, B4GALNT1, HMGA1, SLC2A1, UBE2T, RCC2, SMNDC1, DYNC1I1, SYNGR2, RBP4, DCUN1D5, MAP3K20, LSG1, SDC1, TRMT112, CHD2, HSPE1, H2BC3, FADS2, FAM163A, KPNA4, ULBP2, KRT6C, SAC3D1, PDAP1, ADCY3, PHF10, ZNRF2, CMKLR1, RECQL4, GPR161, CPSF4, LTBR, KRTAP2-4, ADRA2C, CIT, TRARG1, TERF1, SHC1, GGTLC1, CLMB, P2RX4, EIF4B, NRN1, MED29, MPZL1, TMEM161A, PHGDH, CA2, LAMC1, NAV1, HEBP1, EIF5, FUT1, PHF13, PLAAT1, CDV3, SPRR1B, GPHRA, ADGRL1, CSRP2, LAMA3, H2BC21, CFL1, CIAO1, ZNF14, SNRPD1, VDAC2, EDARADD, BAX, NMD3, ITGAV, EXOSC5, SP100, RPS15A, ITCH, IMP4, PAICS, MMP9, CLIP4, MMP7, KIFC2, TCF15, RAB5IF, CXCL14, EIF5B, ANGPTL2, CELSR3, RPL30, ANP32B, RRP1, CDC40, ASTN2, NDUFA6, ADARB1, SLIRP, FAM110A, ERC1, UBE2L3, CUZD1, PFDN4, CDC42EP1, CD8B, UBQLN1, PKP3, SLA, SUPV3L1, MTCH2, VEGFB, B4GALT3, DNAJC19, RPL37, LTB, MARCKSL1, NDST2, TSR1, SURF6, CHRNB4, FGD1, PSMD14, EIF1, NRXN2, BCL6B, CAVIN1, SIRPA, PTTG1IP, LY6K, TRAIP, RNPS1, SPDL1, LAMB3, PKMYT1, DEFB103A, FNTB, P4HA1, KIAA0930, SLC39A4, RASGEF1A, PUS1, PSMC1, IFI30, CDK17, SH3BGRL3, WIPF1, CLIC4, IFI27L1, ZNF37A, BMP7, AKR1B1, LAD1, NFKBIB, TMEM131L, RAB7B, SFRP1, TFRC, MIEF1, KRT6B, PGAM5, NOP58, KCNAB3, ARHGAP8
